Gene lists read by software from the paper's tables and supplementary files (Rummagene). Names were converted to human gene symbols, whatever the organism studied; row order is not kept.

Genes (79): ABTB3, ADAMTS12, ADAMTS16, ADAMTS19, ADAMTSL4, ANK3, APBA2, APOB, ARID1A, ASTN2, ATM, ATP10A, ATP12A, CACNA1B, CDKN2A, COL11A1, COL22A1, COL5A1, COL6A2, CR2, CSMD2, CSMD3, DCHS1, DMBT1, DNAH10, DNAH11, FAM135B, FAT2, FAT3, FAT4, FBN3, FLG, FLNA, FLT4, FN1, GNAS, HECW2, HMCN1, HYDIN, IGSF10, KCNA6, KDM6A, KMT2C, KRAS, LRP1, MAP3K21, MUC16, MYH15, MYO16, MYO18B, NOS1, NTF3, OBSCN, PAPPA2, PCDH15, PCDH9, PCDHB7, PDE3A, PDZRN3, PEG3, PIK3CA, PLEC, RELN, RIMS2, RNF213, RNF43, ROBO3, RREB1, RYR1, RYR3, SMAD4, TENM3, TGFBR2, TMEM132D, TP53, TPO, TTN, USH2A, ZFHX4
Column: 13148_2021_1090_MOESM1_ESM.xlsx-table_4-Hugo_Symbol
Caption: The DNA methylation data of **1**  Additional file 1. Table S1: The detailed description of the samples from TCGA dataset. Table S2: Detailed information of 29,879 prognosis-related CpG sites. Table S3: Detailed information of 4,227 independent prognostic CpG sites. Table S4: Detailed information of genes with different mutational frequency between the C1 and C2/3/4 subgroups. Table S5: The expression data of 2,939 genes annotated from the 4,227 independent prognostic CpG sites. Table S6: Detailed information of the 111 differently methylated CpG sites between the C1 and C2/3/4 subgroups

Genes (2488): AADAT, AAK1, ABCA2, ABCB9, ABCC3, ABCC8, ABCD3, ABCG5, ABCG8, ABHD1, ABHD11, ABHD17A, ABHD8, ABI1, ABL1, ABL2, ABR, ABTB1, ACACB, ACADS, ACBD4, ACBD5, ACO2, ACSF2, ACSF3, ACSL6, ACSS3, ACTB, ACTL6B, ACTL9, ACTN4, ACTR5, ACTR8, ACVRL1, ADAD1, ADAD2, ADAM19, ADAM22, ADAM23, ADAMTS17, ADAMTS18, ADAMTS19, ADAMTS2, ADAMTS3, ADAMTS6, ADAMTSL3, ADAMTSL5, ADARB2, ADCY1, ADCY7, ADCY8, ADCYAP1, ADCYAP1R1, ADD2, ADI1, ADM, ADNP2, ADPRM, ADRB3, AEN, AFAP1, AFAP1L1, AGA, AGAP5, AGPAT2, AGRN, AGTR1, AJUBA, AK1, AK7, AKAP7, AKR1A1, AKR1B10, AKT1, AKTIP, ALDOA, ALG12, ALG6, ALLC, ALOX12B, ALOX15, ALPK3, ALX3, ALX4, AMDHD1, AMER2, AMN1, AMPD2, AMPH, ANG, ANGPT1, ANK2, ANKDD1A, ANKMY1, ANKRD11, ANKRD2, ANKRD33B, ANKRD36C, ANKRD65, ANKRD7, ANKS1B, ANO1, ANO5, ANO6, ANO8, ANP32B, ANP32E, ANPEP, ANXA11, ANXA2, ANXA4, AOAH, AP2A2, AP2S1, AP3D1, AP4B1, APBB1, APC, APIP, APLP2, AQP12A, AQP4, ARAP1, ARAP3, ARF6, ARHGAP10, ARHGAP20, ARHGAP22, ARHGAP24, ARHGAP39, ARHGAP40, ARHGEF1, ARHGEF10, ARHGEF17, ARHGEF25, ARHGEF28, ARHGEF3, ARHGEF4, ARK2C, ARL6IP6, ARLN, ARMC5, ARPC1A, ARPC4, ARPC4-TTLL3, ARPP21, ARRB1, ARRDC2, ARSG, ART4, ASB17, ASCL2, ASH1L, ASIC4, ASPNAT, ASPSCR1, ASRGL1, ATAD3B, ATF6, ATG101, ATG2A, ATG4B, ATG4D, ATG9B, ATL3, ATOX1, ATP11A, ATP13A5, ATP1A1, ATP2B2, ATP2C2, ATP6V0E2, ATP6V1A, ATXN1, AURKC, AUTS2, AVPR1A, AXIN1, B3GALNT1, B3GAT1, B3GNT4, B4GALNT1, BAALC, BACH2, BAG4, BAIAP2, BAIAP2L1, BAMBI, BARHL1, BARHL2, BARX1, BASP1, BBC3, BBIP1, BBX, BCAM, BCAN, BCAP29, BCAR1, BCCIP, BCKDK, BCL11A, BCL2L12, BEND5, BET1L, BFSP2, BHLHE23, BIRC7, BIVM, BLCAP, BLID, BLTP1, BLTP2, BLVRA, BMP4, BNC1, BNIPL, BOC, BOLA3, BPNT1, BRCA2, BRD1, BRD2, BRF1, BRINP3, BRPF3, BRSK2, BTBD3, BTBD6, BTF3L4, BUD31, C10orf53, C10orf71, C11orf24, C11orf52, C11orf71, C11orf87, C12orf57, C16orf46, C16orf89, C18orf63, C19orf25, C1QTNF3, C1RL, C1orf159, C1orf50, C1orf53, C1orf56, C1orf87, C2, C21orf58, C2CD2, C2CD4A, C2orf66, C3orf18, C3orf52, C4orf36, C5orf24, C5orf47, C6orf47, C6orf52, C7orf25, C8orf34, C8orf76, C8orf82, CA7, CABP4, CABP7, CACHD1, CACNA1A, CACNA1C, CACNA2D4, CACNG6, CADM1, CAGE1, CALB1, CALCA, CALCR, CALD1, CALML4, CALY, CAMK1D, CAMK2B, CAMK2N2, CAMSAP1, CAMSAP3, CAND2, CANT1, CAP1, CAPN1, CAPN12, CAPN14, CAPN2, CAPS, CAPS2, CAPZA1, CARD11, CARS2, CASKIN2, CASP8, CAST, CATSPER4, CAV1, CBFA2T3, CBFB, CBLN2, CBX8, CBY1, CCAR2, CCBE1, CCDC102A, CCDC107, CCDC110, CCDC12, CCDC13, CCDC141, CCDC167, CCDC175, CCDC178, CCDC18, CCDC184, CCDC38, CCDC39, CCDC43, CCDC61, CCDC7, CCDC74B, CCDC88B, CCDC88C, CCDC92, CCER1, CCL15, CCL2, CCM2L, CCNA1, CCND1, CCND2, CCND3, CCNH, CCNI2, CCNT1, CCT3, CD1E, CD276, CD2BP2, CD300C, CD300LD, CD74, CD82, CD8B, CDC26, CDC34, CDC37, CDC40, CDC42EP5, CDC42SE1, CDC73, CDCA7L, CDH17, CDH23, CDHR1, CDHR3, CDK11A, CDK5R2, CDK5RAP1, CDK6, CDKN2D, CDPF1, CDT1, CDX1, CEBPE, CELF1, CELF2, CELF3, CELF4, CELF6, CENPA, CENPL, CEP104, CEP290, CEP55, CEP68, CEP72, CFAP276, CFAP57, CFAP68, CFAP92, CGB8, CGRRF1, CH25H, CHAC2, CHAD, CHAMP1, CHCHD6, CHD5, CHD7, CHGA, CHIT1, CHL1, CHMP1A, CHMP3, CHMP7, CHPT1, CHRM2, CHRNA10, CHRNA4, CHRNA7, CHRNB1, CHRNB2, CHRND, CHST10, CHTF18, CHTOP, CIMAP1D, CIMAP3, CISD1, CITED2, CITED4, CLCN7, CLDN14, CLDN3, CLEC18C, CLIC1, CLK3, CLPTM1L, CLRN3, CLTC, CLUH, CMSS1, CMTM1, CMTM2, CNBD1, CNIH2, CNIH3, CNNM4, CNOT1, CNOT8, CNPY1, CNR1, CNRIP1, CNTN1, COA6, COG7, COL11A1, COL12A1, COL13A1, COL14A1, COL17A1, COL18A1, COL19A1, COL1A1, COL24A1, COL25A1, COL2A1, COL3A1, COL4A3, COL4A4, COL9A1, COL9A3, COMMD10, COMMD4, COMP, CORO6, COX15, COX7C, COX8A, COXFA4L2, CPLX1, CPN2, CPNE7, CPSF1, CPT1A, CRACDL, CRCP, CREB3L1, CRELD2, CRHR1, CRHR2, CRISPLD1, CROCC, CSGALNACT1, CSMD1, CSMD2, CSMD3, CSNK1A1L, CSNK1D, CSNK1G1, CSRP2, CSTA, CTAGE1, CTBP1, CTBP2, CTC1, CTDP1, CTNNA2, CTNND1, CTSD, CTTN, CUL7, CXCL11, CXCL12, CXCL5, CYB5D1, CYB5R5, CYBRD1, CYCS, CYFIP1, CYFIP2, CYGB, CYP1A1, CYP1B1, CYP26A1, CYP26C1, CYP2B6, CYP2E1, CYP39A1, CYP4F3, CYTH1, DAB1, DACT1, DAPK1, DARS2, DBX1, DBX2, DCAF13, DCAF4L2, DCK, DCLRE1B, DCT, DCTN3, DCUN1D4, DDAH1, DDAH2, DDB1, DDHD1, DDI1, DDR1, DDX4, DEGS1, DEGS2, DEK, DENND1B, DENND2A, DENND2D, DENND4B, DEPTOR, DESI2, DEXI, DGKD, DGKG, DGKI, DGKZ, DHH, DHRS4L2, DHX30, DIABLO, DIPK1B, DIRAS1, DKK2, DKK3, DLAT, DLG1, DLG2, DLG4, DLGAP3, DLK1, DLL3, DLX4, DLX6, DMPK, DMRTC2, DNAAF5, DNAH17, DNAH9, DNAI3, DNAJB11, DNAJC4, DNAJC5G, DNHD1, DNM1, DNMT3A, DOC2A, DOCK4, DOCK5, DOCK6, DOCK9, DOK1, DOK4, DOK6, DPCD, DPF1, DPH6, DPP6, DPPA5, DPY19L1, DPY30, DRD2, DRD4, DRGX, DSCAML1, DSEL, DSG1, DSP, DTNA, DTX3, DTYMK, DUOX1, DUOX2, DUOXA1, DUSP23, DUSP28, DVL1, DVL2, DYNC1H1, DYNC1I1, DYNC2I1, E2F5, E2F7, EARS2, EBNA1BP2, ECD, ECEL1, ECT2, ECT2L, EDC3, EDEM3, EDNRA, EEF1D, EEF2, EEF2KMT, EEIG1, EFEMP2, EFHB, EFNB3, EGFL8, EGFLAM, EGR2, EHBP1, EHD1, EHD3, EHMT2, EID2B, EID3, EIF3A, EIF3B, EIF3D, EIF3E, EIF4A1, EIF4A3, EIF4E3, EIF4G1, ELAC2, ELAPOR1, ELMOD1, ELOVL1, ELOVL3, ELOVL4, ELP3, ELP6, EMC3, EME2, EMILIN2, EML1, EMP3, EMX1, EMX2, ENDOD1, ENGASE, ENO2, ENOSF1, ENPP2, ENPP4, EPB41, EPB41L1, EPHA4, EPHA8, EPHB1, EPHB2, EPPIN, EPPIN-WFDC6, EPPK1, EPS8L1, EPS8L2, EPSTI1, ERBB2, ERBB4, ERC2, ERG, ERGIC3, ERICH3, ESR1, ESRRA, ETV1, EVC, EVC2, EVI2A, EXO5, EXOC3L4, EXOC6B, EXOSC2, EXTL2, F2RL3, FADS1, FADS2, FAIM2, FAM107A, FAM107B, FAM110B, FAM117A, FAM120AOS, FAM124A, FAM131A, FAM131B, FAM149B1, FAM162A, FAM167A, FAM171B, FAM177A1, FAM184A, FAM184B, FAM185A, FAM222B, FAM227A, FAM78B, FAM81A, FAM86B2, FAM89B, FANCA, FANCE, FARP1, FASN, FAT2, FAT3, FAXDC2, FBLN5, FBN2, FBRS, FBXL15, FBXL19, FBXL7, FBXO17, FBXO30, FBXO46, FCER2, FCHO2, FDXACB1, FERMT2, FEV, FEZF1, FEZF2, FFAR4, FGD4, FGF1, FGF12, FGF2, FGF3, FGF9, FGFR1, FGFR1OP2, FGFR3, FGFR4, FHIT, FIBIN, FIGLA, FIGN, FILIP1L, FJX1, FKBP6, FKRP, FLT4, FLVCR1, FLYWCH1, FMC1-LUC7L2, FMN1, FNDC3B, FNDC9, FOSL2, FOXF2, FOXI2, FOXN3, FOXN4, FOXP1, FRAS1, FRMD4B, FRMD5, FRMPD1, FRZB, FSCN1, FTSJ3, FUBP3, FUT4, FXYD2, FXYD7, FZD2, FZD3, G2E3, GABARAPL1, GABBR1, GABBR2, GABPA, GABPB2, GABRA6, GABRB3, GABRG3, GABRR2, GAD1, GAD2, GADD45B, GADD45G, GAL3ST3, GALNT16, GALNT18, GALNT9, GALR1, GALT, GAMT, GANC, GART, GAS2, GAS7, GASK1A, GATB, GBP5, GBP6, GCHFR, GDAP1L1, GDNF, GDPD4, GET4, GFER, GFRA1, GGH, GHSR, GIGYF1, GIMAP5, GIMAP7, GIT2, GJA4, GJB5, GLCE, GLI2, GLIPR1L2, GLS2, GLUL, GNA15, GNAL, GNAT2, GNB2, GNG4, GOLGA7, GOT1, GP1BB, GPBAR1, GPC1, GPC2, GPER1, GPN2, GPR135, GPR150, GPR158, GPR160, GPR176, GPR27, GPR3, GPR45, GPR75-ASB3, GPR78, GPR83, GPRC5C, GPSM3, GRAMD4, GRB2, GREM1, GRIA2, GRID2IP, GRIK1, GRIN1, GRIP1, GRK4, GRK5, GRK7, GRM1, GRM7, GSDMB, GSE1, GSK3B, GSR, GTF2E2, GTF3C6, GTPBP3, GTSF1L, GUCY2D, GUF1, GYS2, H2AC1, H2AC11, H2AC12, H2AC17, H2AC19, H2AC7, H2AZ2, H2BC1, H2BC11, H2BC12, H3-3A, H3-4, H3C12, H3C4, H4C5, H4C8, H6PD, HACE1, HAP1, HAS1, HAUS1, HAVCR2, HBA1, HBA2, HCAR2, HCRTR1, HDHD3, HDLBP, HECW1, HELT, HEMK1, HERC2, HERC3, HERC6, HERPUD2, HEXD, HHEX, HHLA2, HIC1, HIF3A, HJURP, HLA-DMA, HLA-DMB, HLA-DOA, HLA-DPA1, HLA-DPB1, HLA-E, HLF, HLTF, HLX, HMCN2, HMGA1, HMGCLL1, HMOX2, HMX3, HNRNPCL2, HNRNPDL, HNRNPK, HNRNPR, HNRNPUL1, HOMER2, HORMAD1, HOXA10, HOXA3, HOXA4, HOXA5, HOXA6, HOXA7, HOXB13, HOXB3, HOXB5, HOXB8, HOXC10, HOXC12, HOXC4, HOXC5, HOXC6, HOXC8, HOXD1, HOXD3, HOXD4, HPCAL1, HPCAL4, HPR, HPX, HRH2, HRK, HSD11B1L, HSD3B7, HSH2D, HSP90AA1, HSP90B1, HSPA12A, HSPA9, HSPB6, HSPBAP1, HSPG2, HTR2A, HYAL2, IARS2, ICAM5, IER3, IER5L, IFITM3, IFNLR1, IFT140, IFT43, IGF2, IGF2BP1, IGF2BP2, IGFBP1, IGFBP2, IGFBP3, IGFBP5, IGFBP6, IGSF11, IGSF6, IKZF1, IL1RN, IL20RB, ILDR1, IMP4, IMPG1, INCENP, INF2, INHBB, INO80, INPP5B, INPP5D, INSL3, INSM2, INTS1, INTS6, IPMK, IPO5, IQCE, IRF3, IRGM, IRS1, IRX2, ISG15, ISL2, ISLR2, ITGA11, ITGA3, ITGA4, ITGA6, ITGA8, ITGA9, ITGB4, ITK, ITLN2, ITPKB, ITPRIPL1, IVD, IWS1, JAKMIP2, JMJD8, KALRN, KAT8, KATNAL2, KATNB1, KAZALD1, KBTBD8, KCNA3, KCNAB2, KCNC1, KCNC2, KCND3, KCNF1, KCNG3, KCNH2, KCNH5, KCNH8, KCNJ2, KCNJ5, KCNJ8, KCNK10, KCNK13, KCNK16, KCNK9, KCNMA1, KCNN2, KCNQ1, KCNS2, KCNT1, KCTD10, KCTD14, KCTD2, KDM2B, KHDC3L, KIAA1328, KICS2, KIF17, KIF1A, KIF21B, KIF25, KIF2C, KIF5A, KIF7, KISS1, KL, KLC1, KLF12, KLF15, KLF5, KLF6, KLHDC4, KLHL17, KLHL20, KLHL29, KLK4, KMT2A, KNDC1, KPNA4, KRT18, KRT19, KRT33A, KRT7, KRT77, KRT79, KRT80, KRTAP10-2, KRTCAP2, LAMB1, LAMTOR2, LAX1, LBHD1, LBX1, LCN15, LCN8, LDLR, LEF1, LENG8, LENG9, LEO1, LEP, LFNG, LGALS1, LGALSL, LGI4, LHFPL3, LHFPL4, LHX4, LHX9, LIG3, LIMD2, LIMS2, LIN28A, LIN7A, LIPE, LKAAEAR1, LMO1, LMO3, LMO7, LMTK1, LMTK3, LMX1A, LNX1, LONP1, LONRF1, LOXL3, LPP, LRBA, LRCOL1, LRFN2, LRIG1, LRP12, LRP5, LRR1, LRRC25, LRRC7, LRRC8E, LRRC9, LRRK1, LRRN4CL, LRRTM1, LRSAM1, LRTOMT, LRWD1, LSM1, LSMEM1, LSR, LST1, LTA, LTAP1, LTBP4, LUC7L, LUC7L2, LUM, LURAP1, LY6G5B, LY6G5C, LY6K, LY75, LY75-CD302, LYPD4, LYSMD2, MAB21L2, MACIR, MADCAM1, MAF1, MAFG, MAGEL2, MAGI1, MAN1C1, MAN2A2, MANF, MAP1B, MAP2K2, MAP2K3, MAP2K6, MAP3K1, MAP3K11, MAP7D1, MAPK15, MAPK8IP3, MAPK9, MARK1, MAS1, MAST3, MBD1, MBOAT2, MBTPS1, MCAM, MCCC2, MCF2L, MCF2L2, MCFD2, MCOLN2, MCOLN3, MCRS1, MDC1, MEAK7, MED12L, MED13, MED30, MED7, MEGF8, MEI1, MEIS2, MEOX2, MESP2, MEX3B, MFAP3L, MFAP4, MFAP5, MFN2, MFSD12, MFSD8, MGA, MGAT1, MGAT4B, MGAT4C, MGAT5B, MGLL, MGME1, MIB2, MICA, MICAL2, MICAL3, MICALL2, MICB, MIER2, MINAR1, MIS18BP1, MIX23, MKX, MMACHC, MMP11, MMP25, MMP26, MMP28, MMP7, MMRN2, MMS19, MNMIP1, MOB3A, MOCS1, MOG, MOGAT2, MON1B, MON2, MORC1, MORF4L1, MPDZ, MPEG1, MPHOSPH6, MPPED2, MRC2, MRFAP1, MRGPRE, MRGPRF, MROH6, MRPL15, MRPL37, MRPL51, MRPL57, MRPL9, MRPS18B, MRPS25, MRPS31, MS4A13, MSANTD4, MSC, MSH5, MSI1, MSI2, MSLN, MSRA, MSRB3, MSX1, MT1G, MT1H, MT1X, MTA1, MTA3, MTCH2, MTFMT, MTMR4, MTMR7, MTPAP, MTRR, MUC4, MX1, MXRA7, MXRA8, MYCBP2, MYEOV, MYF5, MYH10, MYH7, MYL3, MYO18A, MYO1E, MYO3A, MYO3B, MYO5A, MYO9B, MYT1L, MZB1, MZF1, MZT2A, NAA35, NAA38, NAA50, NAA60, NAALAD2, NABP1, NACAD, NACC1, NAGPA, NANS, NARF, NARS2, NAT16, NBEA, NBEAL2, NBR1, NCAM2, NCAPD2, NCLN, NCR2, NDRG2, NDRG4, NDST1, NDUFC2, NDUFC2-KCTD14, NECAP2, NEFH, NEIL2, NELL1, NELL2, NETO1, NEU3, NEUROD4, NEUROG1, NEUROG3, NFATC1, NFATC2IP, NFATC4, NFIA, NFIC, NFRKB, NGFR, NHERF2, NIPAL4, NIT2, NKAIN4, NKD2, NKX2-2, NKX2-8, NLGN1, NLRP1, NLRP2, NMRAL1, NNAT, NOC2L, NOC4L, NOL4, NOP14, NOP16, NOP2, NOS1, NOS3, NOTCH4, NOTUM, NOVA1, NOXO1, NPAS1, NPAS3, NPBWR2, NPFFR1, NPM1, NPPC, NPTX1, NPTX2, NPY5R, NR1H3, NR2C1, NR2E1, NR2F1, NR2F6, NRBP2, NRCAM, NRDE2, NREP, NRG1, NRG2, NRIP1, NRIP3, NRM, NRROS, NRXN2, NSD1, NSUN3, NT5DC2, NTF3, NTHL1, NTN3, NTN5, NTNG1, NTNG2, NTRK1, NTRK2, NUDT21, NUDT3, NUMA1, NUP155, NXPH1, OAF, OAZ3, OBSCN, OGFOD1, OLFM2, OLFML1, OLFML2B, OMA1, ONECUT1, ONECUT2, OPN4, OPRD1, OPRL1, OR10A4, OR10D3, OR10G3, OR10G7, OR2H1, OR2Y1, OR4D6, OR51A7, OR52A1, OR52I2, OR52K2, OR5A2, ORC2, ORMDL1, OSBP, OSBPL5, OST4, OSTM1, OTOP2, OTUD4, P2RY11, P3H1, PABPC1L, PABPC3, PACS1, PAGR1, PAH, PAICS, PAIP2B, PAK1IP1, PALM2AKAP2, PANK3, PANX2, PAQR5, PARD3B, PARP16, PARVB, PATE3, PATL1, PAX1, PAX2, PAX7, PBK, PC, PCBP2, PCBP3, PCDH10, PCDH12, PCDH15, PCDH18, PCDH8, PCDHGA3, PCDHGA5, PCDHGB7, PCDHGC4, PCDHGC5, PCF11, PCGF3, PCNT, PCOLCE, PCSK1, PCSK2, PCSK5, PCYT2, PDAP1, PDCD10, PDCD1LG2, PDCD6IP, PDE2A, PDE3A, PDE4A, PDE7B, PDE8A, PDE8B, PDE9A, PDGFA, PDGFB, PDGFD, PDGFRB, PDHA2, PDHX, PDLIM1, PDLIM3, PDXDC1, PDXK, PDZD2, PDZD9, PDZK1, PDZRN3, PDZRN4, PEG10, PELI1, PEMT, PEPD, PERP, PEX10, PEX13, PEX5L, PFAS, PFKFB3, PFKL, PFKP, PGAP3, PGBD5, PGD, PGGT1B, PGP, PGPEP1, PHACTR1, PHACTR2, PHACTR4, PHC2, PHF1, PHF21B, PHF3, PHF5A, PHOSPHO1, PHOX2B, PI15, PIAS2, PIEZO1, PIGG, PIGV, PIGX, PIH1D1, PIK3AP1, PIK3CA, PILRA, PINX1, PITPNM1, PITRM1, PIWIL4, PKD1L3, PKIB, PKNOX2, PKP3, PLA2G4C, PLA2G5, PLA2G6, PLA2G7, PLAAT2, PLAAT5, PLAC9, PLCB2, PLCD3, PLD3, PLD5, PLEC, PLEKHA3, PLEKHA6, PLEKHB1, PLEKHG4B, PLEKHG6, PLEKHN1, PLET1, PLK4, PLVAP, PLXNA4, PLXNB1, PLXNC1, PLXND1, PM20D1, PMF1, PMF1-BGLAP, PML, PMS1, PNMT, PNPLA5, PNPLA7, PODN, PODNL1, PODXL, POGLUT2, POLB, POLR1C, POLR2A, POLR3D, POM121C, POM121L2, POP7, POPDC1, POPDC3, POR, POU3F1, POU6F1, PPAN, PPARA, PPAT, PPCDC, PPCS, PPFIA3, PPIE, PPIL2, PPM1E, PPM1G, PPP1R10, PPP1R11, PPP1R12B, PPP1R13B, PPP1R13L, PPP1R16B, PPP1R18, PPP1R3E, PPP1R42, PPP2R1B, PPP2R2B, PPP4R4, PPP6R3, PPRC1, PRAME, PRCD, PRDM1, PRDM16, PRDM6, PRDM8, PRDM9, PRDX2, PRELID1, PREX2, PRKACA, PRKAG2, PRKAR1B, PRKAR2B, PRKCB, PRKCG, PRKCQ, PRKG2, PRKRIP1, PRM3, PRMT2, PRMT2IP, PRNP, PROSER3, PRPF4, PRPF40A, PRPF6, PRPF8, PRR12, PRR13, PRR5L, PRR7, PRRC1, PRRT2, PRSS12, PRSS41, PSD, PSEN1, PSMB10, PSMB8, PSMB9, PSMC5, PSMD13, PSMD8, PSMF1, PSPN, PTBP1, PTCD1, PTCHD4, PTDSS2, PTF1A, PTGDR, PTGDS, PTH1R, PTK6, PTMA, PTP4A3, PTPN23, PTPN5, PTPN6, PTPRD, PTPRN, PTPRS, PTPRU, PURB, PUS10, PUS7L, PVALB, PYCARD, PYDC1, PYGL, PYURF, QTGAL, QTRT1, RAB10, RAB24, RAB26, RAB30, RAB34, RAB39A, RAB3B, RAB3D, RAB7A, RABEP2, RAD9A, RAI1, RALGAPA1, RALYL, RANGRF, RAPGEF3, RAPGEF4, RAPGEF5, RAPGEF6, RASAL1, RASGRF1, RASGRP2, RASSF10, RAVER2, RAX, RB1CC1, RBAK, RBAK-RBAKDN, RBBP8, RBFOX3, RBL2, RBM14, RBM14-RBM4, RBM22, RBM7, RBPMS2, RECQL5, REEP2, REL, RFT1, RFX2, RFXAP, RGL2, RGL3, RGMA, RGPD1, RGS19, RGS20, RGS7, RHBG, RHEB, RHOBTB3, RHOD, RHPN1, RIC8A, RIMBP2, RIMKLA, RIMKLB, RIMS2, RIN1, RING1, RIOK1, RIOK3, RIPK3, RIPPLY2, RMI1, RMND5A, RMND5B, RNASE4, RNF13, RNF135, RNF145, RNF149, RNF150, RNF167, RNF175, RNF215, RNF220, RNF31, RNPEPL1, ROBO1, ROBO2, ROPN1, ROR2, RORA, RPA1, RPH3AL, RPL12, RPL21, RPL3, RPL4, RPLP1, RPP25, RPP30, RPRM, RPS18, RPS29, RPUSD4, RRAGD, RSAD2, RSPH9, RSPO3, RTKN2, RTN1, RUFY1, RUNDC3A, RUNX1T1, RXFP3, RYR3, S100A13, SAFB, SAFB2, SALL1, SALL3, SAMD10, SAMD3, SAMD4A, SAP25, SARM1, SBDS, SBF1, SBK2, SCAF11, SCAMP5, SCAND3, SCARA3, SCARB1, SCFD1, SCGB3A1, SCN11A, SCN3B, SCN4B, SCN5A, SCN8A, SCNN1B, SCNN1G, SCO1, SCRIB, SCUBE2, SDC2, SDCBP2, SDCCAG8, SDF2, SDF4, SDHA, SDK1, SDR42E1, SEC31B, SEC61A1, SEC61G, SEMA3D, SEMA3F, SEMA4B, SEMA6D, SERBP1, SERINC3, SERPINA1, SERPINA5, SERPINB2, SERPINB5, SERPINB6, SERPINE3, SERPINI1, SERPINI2, SETD9, SEZ6, SF3B4, SFRP2, SGCB, SGCD, SGCE, SGK1, SGK3, SGSH, SH2D2A, SH3GL2, SH3GL3, SH3GLB1, SH3PXD2B, SH3RF3, SH3TC2, SHANK2, SHARPIN, SHC1, SHCBP1L, SHF, SHMT2, SHOC2, SIAH2, SIAH3, SIGLEC12, SIGLEC15, SIGMAR1, SIKE1, SIL1, SIM2, SIN3A, SIPA1, SIRAL1, SIRAL2, SIRT3, SIX1, SKA3, SKIC2, SLC12A2, SLC12A4, SLC12A5, SLC12A7, SLC13A2, SLC14A1, SLC16A10, SLC16A3, SLC16A7, SLC17A3, SLC17A7, SLC18A2, SLC18A3, SLC22A16, SLC22A17, SLC24A2, SLC24A4, SLC25A10, SLC25A11, SLC25A27, SLC25A32, SLC25A41, SLC25A44, SLC27A6, SLC2A4, SLC30A10, SLC30A3, SLC30A7, SLC34A2, SLC35E2B, SLC35F1, SLC35F2, SLC35G1, SLC35G2, SLC37A1, SLC37A4, SLC38A10, SLC38A4, SLC39A2, SLC44A2, SLC46A1, SLC47A1, SLC48A1, SLC49A4, SLC4A11, SLC4A5, SLC4A8, SLC5A2, SLC5A9, SLC67A1, SLC67A2, SLC6A1, SLC6A11, SLC7A7, SLC7A8, SLC8A2, SLC8B1, SLC9D1, SLCO5A1, SLFN12L, SLFN13, SLFNL1, SLIT1, SLIT3, SLITRK5, SMAD3, SMAD9, SMARCA4, SMARCD2, SMARCD3, SMCO4, SMIM43, SMOC2, SMUG1, SMYD4, SNAP25, SNAP91, SNCAIP, SNRNP200, SNRPB, SNRPG, SNTB1, SNTG2, SNX10, SNX15, SNX5, SOCS1, SOHLH2, SON, SORBS1, SORCS1, SORCS3, SORD, SOWAHB, SOX14, SOX15, SOX17, SOX2, SOX5, SOX6, SOX8, SP5, SPATA20, SPATC1L, SPATS2, SPECC1, SPEG, SPG11, SPG7, SPIRE2, SPO11, SPOCK2, SPRR4, SPSB4, SPTBN1, SPTBN2, SPX, SQSTM1, SRGAP1, SRGAP3, SRM, SRPK2, SRRM2, SRRM3, SRRT, SRSF3, SRSF5, SS18L1, SSBP4, SSRP1, ST20-MTHFS, ST3GAL4, ST3GAL5, ST6GAL2, ST6GALNAC4, ST7L, ST8SIA1, ST8SIA2, STAG3, STAP2, STARD13, STARD3, STARD5, STARD6, STAT1, STAT4, STAT6, STC2, STEAP1, STEAP2, STMN3, STON1-GTF2A1L, STPG1, STRN, STRN4, STX11, STX12, STX18, STX1B, STX3, STYX, SULF1, SULT1A1, SUN1, SUPT6H, SUSD6, SV2C, SWI5, SYCE1L, SYCP3, SYDE1, SYF2, SYNDIG1L, SYNGR2, SYNPO2, SYPL1, SYT1, SYT15, SYT2, SYT5, SYT6, SYTL2, TAC1, TACC1, TADA3, TAF10, TAF3, TAF8, TAFA5, TAL1, TALDO1, TAMALIN, TANGO6, TAP2, TBC1D15, TBC1D2B, TBC1D30, TBC1D8, TBCCD1, TBCD, TBL3, TBR1, TBX1, TBX21, TBX3, TBXA2R, TC2N, TCAF1, TCEA2, TCERG1, TCERG1L, TCF25, TDRD6, TDRKH, TDRP, TEAD3, TEP1, TERT, TEX101, TEX29, TEX30, TEX55, TF, TFAP2A, TFEB, TFR2, TGFB1, TGFB1I1, TH, THAP4, THAP7, THBS4, THEM6, THRB, THY1, TIAM2, TIGD7, TIMP2, TIPIN, TIRAP, TJP3, TLE2, TLK1, TLL1, TLN2, TLR1, TLX1, TLX2, TM6SF1, TMA16, TMC3, TMC6, TMED5, TMEFF2, TMEM100, TMEM108, TMEM126A, TMEM130, TMEM132A, TMEM132B, TMEM17, TMEM170B, TMEM178B, TMEM181, TMEM182, TMEM184A, TMEM196, TMEM200A, TMEM219, TMEM223, TMEM59L, TMEM63C, TMEM86B, TMEM88, TMEM89, TMEM91, TMIE, TMOD2, TMPRSS11F, TMTC3, TNFAIP2, TNFAIP6, TNFRSF10C, TNFRSF12A, TNFRSF17, TNFRSF1B, TNFRSF8, TNFSF4, TNK1, TNK2, TNPO3, TNR, TNRC18, TNS1, TNS2, TOLLIP, TOM1L2, TOMM20, TOMM22, TOMM5, TOPAZ1, TOX3, TP73, TPGS2, TPO, TPP1, TPRG1, TPT1, TRABD2B, TRAF7, TRAP1, TRAPPC12, TRAPPC3, TREML1, TRIB1, TRIM17, TRIM26, TRIM33, TRIM37, TRIM4, TRIM46, TRIM47, TRIM50, TRIM52, TRIM65, TRIM67, TRIM71, TRIM73, TRIM9, TRIML2, TRMT44, TRMU, TRPA1, TRPM1, TRPM5, TRPV6, TSC2, TSC22D4, TSFM, TSPAN10, TSPAN11, TSPAN14, TSPAN9, TSPYL6, TSSC4, TSTD1, TTC22, TTC32, TTLL5, TTLL7, TTYH2, TUB, TUBA1B, TUBA3E, TUBB, TUBB2A, TUBB4A, TUBGCP2, TWIST2, TXNDC12, TXNL1, TYMP, TYMS, TYW1, U2AF2, UACA, UBA3, UBA7, UBAC1, UBAP2L, UBE2C, UBE2I, UBE2J2, UBE3B, UBFD1, UBIAD1, UBQLN4, UBTD1, UBTF, UCHL1, UGCG, UGT1A3, UGT3A1, ULBP2, UNC13A, UNC13D, UNC45A, UNCX, UNKL, UPF1, UPF3A, UQCC3, UQCC5, UROS, USB1, USH1G, USHBP1, USP25, USP31, USP44, UST, UTF1, UTP20, UVSSA, VAMP1, VAMP8, VARS2, VASN, VASP, VAT1, VAX1, VDR, VENTX, VIM, VIPR1, VIPR2, VIT, VPS33A, VPS4A, VPS52, VRTN, VSTM1, VSTM2A, VSTM2B, VTA1, VTI1A, VTN, VWA5A, VWA5B2, VWC2, VWF, WASF1, WBP2, WDR26, WDR33, WDR43, WDR46, WDR47, WDR49, WDR72, WDR86, WDR90, WHR1, WIZ, WNT10B, WNT11, WNT16, WNT2, WNT5A, WRAP73, WWC2, WWP2, XAF1, XKR4, XPNPEP1, XTBD1, XXYLT1, YIPF3, YIPF7, YTHDF1, YY1AP1, ZAR1L, ZBBX, ZBED8, ZBTB16, ZBTB20, ZBTB37, ZBTB47, ZBTB7A, ZBTB8A, ZCCHC8, ZDHHC23, ZDHHC6, ZEB1, ZFHX4, ZFP36L1, ZFP42, ZFYVE21, ZFYVE28, ZGLP1, ZHX2, ZHX3, ZIC1, ZIC4, ZKSCAN2, ZMAT3, ZMIZ1, ZMYND12, ZNF16, ZNF184, ZNF208, ZNF215, ZNF253, ZNF285, ZNF287, ZNF296, ZNF311, ZNF319, ZNF320, ZNF331, ZNF345, ZNF35, ZNF382, ZNF384, ZNF429, ZNF430, ZNF438, ZNF451, ZNF485, ZNF492, ZNF503, ZNF513, ZNF529, ZNF546, ZNF549, ZNF57, ZNF598, ZNF599, ZNF600, ZNF658, ZNF669, ZNF682, ZNF683, ZNF704, ZNF706, ZNF708, ZNF710, ZNF713, ZNF74, ZNF746, ZNF75A, ZNF761, ZNF766, ZNF790, ZNF836, ZNF865, ZNF92, ZNF93, ZP4, ZPBP, ZSCAN23, ZSCAN5A, ZSWIM2, ZWILCH
Column: 13148_2021_1090_MOESM1_ESM.xlsx-table_5-ID

Paper: PMC8117591
